Paper: PMC5635981
Gene lists read by software from the paper's tables and supplementary files (Rummagene). Names were converted to human gene symbols, whatever the organism studied; row order is not kept.

Column: NIHMS73532-supplement-Supplementary_Table_4.xlsx-11_M_don2_G-Gene_name
Caption: amplified the switch regions and sequenced them using the Illumina platform (Extended Data Fig. **4**)
Genes (6): DSCAML1, GAN, LMNA, MADD, SSH1, UBE3B

Column: NIHMS73532-supplement-Supplementary_Table_4.xlsx-13_M_don4_G-Gene_name
Caption: amplified the switch regions and sequenced them using the Illumina platform (Extended Data Fig. **4**)
Genes (9): ACTB, CHERP, DGKH, KISS1R, L3MBTL2, METAP2, PPTC7, RAB30, RPL10

Column: NIHMS73532-supplement-Supplementary_Table_4.xlsx-14_M_don5_G-Gene_name
Caption: amplified the switch regions and sequenced them using the Illumina platform (Extended Data Fig. **4**)
Genes (18): ACTB, BRCA1, CASK, CFAP36, EPB42, FBXO11, FLAD1, G6PC1, GRWD1, IFNGR2, KIF11, RGS9, SAA2-SAA4, SLC12A8, SLC25A19, SLC35E3, TRNAU1AP, TXNDC11

Column: NIHMS73532-supplement-Supplementary_Table_4.xlsx-16_M_don5_G_R7-Gene_name
Caption: amplified the switch regions and sequenced them using the Illumina platform (Extended Data Fig. **4**)
Genes (66): AGPAT5, ANKRD28, APC2, ARHGEF17, ARHGEF2, ASH2L, ATG16L2, BATF3, BSN, CACNA1B, CADM2, CCDC77, CD79A, CHID1, CS, CSNK1E, CUX1, DENND2B, DPYD, EWSR1, EZR, FBXO10, FBXO11, FCRL2, FLAD1, GAS2L1, GIT1, GIT2, HNRNPM, IKZF3, IRF8, KHDRBS1, LAMA5, LIMK2, LMNA, LPP, LSR, MAML3, MND1, PDZRN4, PFN4, PI4K2B, PIEZO1, PKIG, PKLR, PPM1F, PRKD2, RAB26, RANBP9, RPL4, RTN2, RYR1, SEPTIN7, SEPTIN9, SETBP1, SLC20A1, SLC35E3, SLCO4A1, SLCO5A1, SND1, STAT5B, TMEM160, TNPO3, TXNDC11, UBE2C, WIPF2

Column: NIHMS73532-supplement-Supplementary_Table_4.xlsx-17_M_don6_GA-Gene_name
Caption: amplified the switch regions and sequenced them using the Illumina platform (Extended Data Fig. **4**)
Genes (24): AGTRAP, BCL11A, CCDC57, CCNE1, CDC45, CECR2, EBF1, FGF22, GJC1, HCFC1, ITPKB, JAK3, KCNAB2, LCP1, MGRN1, MSI2, MTA3, NUP93, RAD9B, RCC2, SOD2, TUBA1C, ZFR, ZNF318

Column: NIHMS73532-supplement-Supplementary_Table_4.xlsx-19_M_don6_GA-Gene_name
Caption: amplified the switch regions and sequenced them using the Illumina platform (Extended Data Fig. **4**)
Genes (18): ANGEL2, AZIN1, CCNE2, DMC1, FAM168A, HGS, ITGB1, NARF, NOL11, NUP153, PATL2, PDS5A, RAVER1, REL, SRSF1, TMEM130, VAV2, WIPF2

Column: NIHMS73532-supplement-Supplementary_Table_3.xlsx-2_I_don1_G-Gene_name
Caption: region sequencing are deposited in NCBI Sequence Read Archive (SRA) with the accession code PRJNA**3**
Genes (37): ACTG1, ARF1, ARRB2, AXL, BRIP1, CCNT2, CD37, CD82, CRYGC, DGKH, DUSP3, EEF2, EIF2B3, ERAL1, ESPNL, GCHFR, HECTD4, HNRNPA1, LAPTM5, LINGO3, LRRC4C, NOL4L, NSUN4, PDGFRB, POC5, POPDC2, PPM1H, PYCARD, QPCT, SIK2, SLAMF1, SLC7A5, TAMALIN, TMEM201, TRAPPC2, TRIM67, U2AF1

Column: NIHMS73532-supplement-Supplementary_Table_3.xlsx-3_I_don2_G-Gene_name
Caption: region sequencing are deposited in NCBI Sequence Read Archive (SRA) with the accession code PRJNA**3**
Genes (70): ADAMTSL4, AFF3, AMDHD2, ARHGAP26, ARID1B, BCAR3, CAND2, CAPN5, CCND3, CPNE1, DDX39A, EFCAB12, EIF3B, EML3, ENO1, EPB41, GTPBP4, HACL1, IL40, ITGAL, KDM2B, KIFC3, LAMA3, LCLAT1, MAP3K12, MAP3K7, MBP, MPHOSPH8, MTO1, NCOA1, NDUFA12, NECTIN1, NPRL3, NUDCD3, OXLD1, OXNAD1, PACS1, PAX5, PITPNM1, POFUT1, PPM1A, PPP1CA, PPP2R5C, PPP3CC, PRPF8, PRR14L, RAD21, RARA, RECQL4, RERE, RHOH, RNF168, RPL28, RPRD2, SCAPER, SCO2, SETBP1, SGK1, SNAPC4, SND1, SOX5, SPOUT1, ST7, STX1A, SUSD1, SUZ12, SYMPK, ZNF274, ZNF423, ZNF512B

Column: NIHMS73532-supplement-Supplementary_Table_3.xlsx-4_I_don3_G-Gene_name
Caption: region sequencing are deposited in NCBI Sequence Read Archive (SRA) with the accession code PRJNA**3**
Genes (72): ADGRE3, ARHGAP24, ARID5A, ATOSA, ATP2A2, ATP2A3, BTAF1, CAMTA2, CBARP, CDK17, CDT1, CLSPN, CRTC3, CTSH, CYP2W1, DGKE, DIPK1A, DNASE1L3, DYNC1H1, EEF1G, EIF3B, ETS1, FBXL13, FBXL20, FBXO16, FCRLA, FMNL3, GAPDH, GAS2L1, GGA2, HACD3, HIP1, HMGB1, HVCN1, INHBE, INPP5D, IRAK2, KMT5A, LMNA, MCM4, MGRN1, MNMIP1, MT-CYB, NEMF, PAX5, PDIA4, PDLIM2, PKD2L2, PLEKHG1, PPP2R5A, RAPGEF5, RC3H1, RCSD1, RPTOR, RUFY3, SH3PXD2A, SLC4A7, SND1, STRN4, SUN1, TACC3, TAF8, TCF4, TMSB4X, TRPC4AP, TSPEAR, UBA7, YY1, ZC3H3, ZC3H4, ZNF423, ZZEF1

Column: NIHMS73532-supplement-Supplementary_Table_3.xlsx-5_I_don3_A-Gene_name
Caption: region sequencing are deposited in NCBI Sequence Read Archive (SRA) with the accession code PRJNA**3**
Genes (38): ACADM, AOPEP, ATP8B1, BCL11A, CACNA1H, CCDC149, CCT6B, CD19, CHAF1A, CSNK1E, DEAF1, ELK1, FAM53B, HUWE1, IFT38, IKZF3, IPO5, LARGE1, LDHA, LINGO4, NRG2, PDE9A, PDXK, PKNOX2, PMS1, RCC1, RGS12, RLF, RPTOR, SHISAL1, SLC20A1, SLC52A3, ST3GAL3, TSPOAP1, TTLL8, UBAC2, VPS33B, ZNF143

Column: NIHMS73532-supplement-Supplementary_Table_3.xlsx-6_I_don4_G-Gene_name
Caption: region sequencing are deposited in NCBI Sequence Read Archive (SRA) with the accession code PRJNA**3**
Genes (56): AFF3, AKAP1, ANXA4, ATP6V1E2, BIN3, BLM, CSNK1E, DGLUCY, DNHD1, DOK4, EFCAB14, ELL, FANCA, GRAP, HECTD4, IRF8, KCNH4, KCNN3, KPNA7, L3MBTL2, LRRC57, LYZL4, MACF1, MCM5, MKNK2, MTCH1, MYH9, MYO9A, NINJ2, PAPLN, PHACTR4, PLPP7, PPIA, PPP2R5C, PTPRF, RAB26, RBBP4, RPL36, SLC23A2, SLC38A1, SNRPA, SNTA1, SPMIP2, SUPT16H, TCF3, TFAP2E, TG, TM9SF2, TMC8, TMEM245, TNFAIP8, TTLL10, USP15, ZBTB4, ZNF280C, ZZEF1

Column: NIHMS73532-supplement-Supplementary_Table_3.xlsx-7_I_don5_G-Gene_name
Caption: region sequencing are deposited in NCBI Sequence Read Archive (SRA) with the accession code PRJNA**3**
Genes (155): ACAD10, ACTA2, ACTB, ACTG1, AFF3, AGPAT5, ANKRD17, ANKRD28, APC2, ARHGEF17, ARHGEF2, ARHGEF39, ARID5B, ASH2L, ATG16L2, BATF3, BCAT1, BCL11A, BCL9L, CAMTA1, CASK, CASKIN1, CCDC102A, CCDC77, CCDC88C, CD79A, CDT1, CEPT1, CIMAP1D, CLOCK, CORO1C, CPNE7, CSK, CUX1, DDI2, DESI1, DHX15, DMXL2, DNAI7, EEFSEC, EIF2AK1, EIF4A2, ELOVL5, ENO1, ESR2, EWSR1, EZH1, EZR, FAM174C, FBF1, FBXO10, FBXO11, FGGY, FLAD1, G6PC1, GAS2L1, GATAD2A, GIT1, GPX7, HBG2, HECTD1, HMGB1, HNRNPM, HOOK3, IKZF1, IKZF3, ILF3, IQCH, IRAG2, IRF8, ITGA4, IZUMO4, KCTD5, KHDRBS1, KIF23, KLF13, KLHL21, KMT2D, KYNU, LAGE3, LCP1, LIMK2, LMNA, LPP, LRRFIP2, MAP3K14, MAPK8IP3, MARCHF1, MBP, MCCC2, METTL21A, METTL23, MPHOSPH9, MTCL2, MUTYH, MVB12B, MYC, NEK6, NFIX, NRXN2, NUP214, PAFAH1B1, PARP1, PAX5, PDLIM7, PDZRN4, PFN4, PIAS2, PIEZO1, PIM1, PIP4K2B, PKIG, PRKD2, PRPSAP2, PRR7, RAB35, RANBP9, RBPMS, RCC1, RCC2, RNPS1, RPL28, RPL4, RSBN1L, RSPRY1, SELENBP1, SEPTIN7, SEPTIN9, SETBP1, SFT2D3, SLC1A3, SLC20A1, SLC29A1, SLC35E3, SMARCA4, SP1, SRC, STAT5B, TFEC, TMEM160, TNPO3, TP73, TPP2, TRNAU1AP, TRPV3, TTLL3, TUBA1B, TXNDC11, U2SURP, USP34, VDAC1, XRRA1, ZC3H7A, ZDHHC18, ZNF497

Column: NIHMS73532-supplement-Supplementary_Table_3.xlsx-8_I_don5_A-Gene_name
Caption: region sequencing are deposited in NCBI Sequence Read Archive (SRA) with the accession code PRJNA**3**
Genes (39): AFF3, ARHGAP25, ARPC2, CCAR1, CFAP251, CROCC, DNAJC4, EBF1, EEFSEC, EIF2AK4, EIF4A2, ENTR1, ERICH3, ETS1, FAM111B, GIGYF2, HUWE1, INO80, KHDC1, LAMA4, MACROD2, METRN, NLRC5, NRXN2, PACS2, PLEKHH3, RAB22A, RPLP1, RUNX1, SETBP1, SLC9A8, SYNE2, TBC1D8, TFRC, TOX, UNC13C, USP9X, VOPP1, WNT3

Column: NIHMS73532-supplement-Supplementary_Table_3.xlsx-9_I_don6_GA-Gene_name
Caption: region sequencing are deposited in NCBI Sequence Read Archive (SRA) with the accession code PRJNA**3**
Genes (176): ABHD8, ACOT8, ACTB, ACTR1A, ADCK5, AFTPH, AKNA, ANGEL2, ANKRD11, ARFGEF2, ARHGDIA, ARHGEF1, ARPP19, AZIN1, BABAM2, BCAN, BTG2, C6orf132, CARM1, CASKIN1, CBX6, CCDC112, CCDC154, CCDC57, CCM2, CCNE2, CD34, CDC45, CDK6, CETP, CFAP251, CFAP418, CHD7, CLIC4, CLIP2, CPSF1, CSKMT, CTBP1, CUX1, CXCR4, DDIAS, DDX54, DEPDC5, DNAH17, DNMT1, DOK3, DTNBP1, DUSP14, EBF1, EFR3B, EIF2AK2, EIF3L, ESS2, EVL, EYA3, FAM222B, FAM53B, FANCA, FASN, FKBP2, FRMD8, GABBR2, GATAD2B, GPBP1L1, GPN2, GPX4, GRIN3B, GTF2I, HCFC1, HIVEP2, HNRNPA1, IKZF1, IL12RB1, IL19, INPP5D, ITSN2, JMJD1C, KAT6B, KDM2B, KMT5B, LARP1B, LAT2, LCP1, LHPP, LRPPRC, LRRC23, MAFF, MAML3, MGAT5, MIGA2, MKNK2, MOB3A, MPRIP, MSLN, MTMR12, MTRR, MYBL2, MYC, N4BP2, NDUFB10, NDUFB5, NDUFV2, NEU4, NOC2L, NOTCH1, NSMCE1, NUFIP2, NUP214, NVL, ORAI2, OVOL2, PACS1, PAPOLA, PHF12, PICALM, PLCD3, POLR2A, POU2F2, PPP6R1, PTH2, PTOV1, PTPN12, PTPRCAP, PTPRJ, QTGAL, RAD51B, RAP1GDS1, RASSF2, RAVER1, RBPJ, RGS6, RNF216, RPL36, RPRD1B, RPS2, RPS6KB2, RUFY3, RUNDC3A, SCAPER, SERAC1, SETD1B, SETX, SH3GL1, SLAMF1, SLC12A7, SLC30A6, SLC38A3, SNAPC4, SPAG7, SPATA2L, SPTBN4, ST3GAL3, ST6GAL1, ST7L, TCF12, TCF4, TFDP2, THAP4, TMEM116, TMEM255A, TMEM266, TMEM63A, TMEM94, TP53I3, TRAF3, TRIM13, TRMT61B, TUBB4B, UNC13A, VIL1, VRK1, YTHDF1, ZFYVE9, ZNF532, ZNF609, ZNF839
